Paper: PMC11906158
Source: Rummagene, which extracts columns of genes from supplementary tables. Genes are given as human symbols even where the study used another organism, and not in the table's order.

Column: elife-102980-supp1.xlsx--Gene_target
Genes (5): CPT1A, PLIN2, CPT2, CD36, SLC27A1
